Paper: PMC12106783
Source: Rummagene, which extracts columns of genes from supplementary tables. Genes are given as human symbols even where the study used another organism, and not in the table's order.

Column: 41467_2025_60141_MOESM4_ESM.xlsx-S2-Unnamed_1
Genes (83): ACAN, ADAMTS20, ADAMTSL1, ADH1C, ADIG, ADORA1, AKR1C2, AQP5, AQP6, ARX, AZGP1, BCAN, C20orf173, CAMK2A, CDA, CDH10, CDH12, CDK5R2, CEACAM20, CHD5, CHRM2, CRB1, FAM217A, FBXO10, FGFR3, FJX1, FOXA2, FOXD4, FOXL1, FOXS1, FRMPD4, GDA, GDF7, GHRH, GIPC3, GJC2, HR, HS3ST3A1, IGFBP1, JPH2, KCNH4, KCNJ16, KRT14, KRTAP10-2, KRTAP5-4, KRTAP5-9, LRRTM4, MEOX1, MYBPH, NTS, NTSR1, OR1J1, OR51E2, OR52E4, OR52E5, OR56B4, PCDH11X, PF4, PNCK, PPBP, PRRX2, PTGER3, RAX2, RGS4, SAA1, SLC17A4, SLC1A2, SLC6A2, SLCO1A2, SLCO1B1, SNCB, SPPL2C, STMN4, TKTL2, TMEM158, TREML2, TRIM58, UGT1A7, UTS2R, VWA5B2, WSCD2, XCL1, XG

Column: 41467_2025_60141_MOESM4_ESM.xlsx-S2-Unnamed_3
Genes (13): C14orf39, CTAGE9, CTTNBP2, CXCL13, ENPP3, LIPJ, MEIOB, MYBPC2, RGPD5, SLC25A21, TMPRSS13, UGT3A2, UNC13C

Column: 41467_2025_60141_MOESM8_ESM.xlsx-S6-Unnamed_2
Genes (1097): A2M, ACAP1, ACE, ACKR3, ACSL5, ACTL10, ADA, ADAM12, ADAM28, ADGRE5, ADIRF, ADM, AFF3, AGBL2, AGPAT2, AGR2, AGR3, AHCY, AIF1, AKAP12, AKAP6, AKR1C3, ALCAM, ALDH1A1, ALDH3B1, ALOX5AP, ANGPT2, ANGPTL4, ANK1, ANKRD22, ANKRD36C, ANKRD37, ANKRD66, ANLN, ANXA2, APCDD1, APOA1, APOBEC3G, APOC1, APOE, AQP3, AREG, ARFIP2, ARHGAP11A, ARHGAP32, ARHGEF39, ARL6IP1, ARRDC2, ASAH1, ASB15, ASCL1, ATP1A2, ATP2C2, B3GNT5, B3GNT7, B4GALNT1, BAMBI, BARD1, BASP1, BATF, BBC3, BCL2A1, BCL3, BHLHE22, BHLHE40, BIK, BIRC3, BLOC1S1, BLOC1S5, BMP2, BNIP3, BNIP5, BORA, BPIFA2, BRCA1, BRCA2, BST2, BTG2, BUB1, C11orf52, C19orf33, C1QL1, C1orf122, C21orf58, C22orf15, C2CD4D, C7orf57, CA3, CA9, CACNA1A, CADM1, CADM2, CALCA, CALML3, CALY, CAMK2N1, CAMK2N2, CAPN12, CAPS, CAPSL, CBR3, CBX4, CC2D1A, CC2D2A, CCDC17, CCDC30, CCDC34, CCDC78, CCDC88B, CCL15, CCL19, CCL2, CCN1, CCNA1, CCND1, CCND2, CCNE1, CCNG2, CCR7, CD14, CD163L1, CD2, CD24, CD300LF, CD302, CD34, CD37, CD38, CD3G, CD4, CD59, CD69, CD82, CD83, CD8A, CDC20, CDC25B, CDC25C, CDCA3, CDH26, CDH4, CDH7, CDK1, CDK5RAP2, CDKN1A, CDKN1C, CDKN2C, CDKN2D, CDT1, CEACAM1, CEACAM5, CEBPD, CENPA, CENPH, CENPL, CENPM, CENPN, CENPW, CEP152, CEP295, CEP41, CES4A, CFAP126, CFAP144, CFAP157, CFAP251, CFAP276, CFAP43, CFAP44, CFAP45, CFAP46, CFAP52, CFAP58, CFAP69, CFAP73, CFAP90, CFAP91, CFAP96, CGA, CH25H, CHCHD10, CHD7, CHEK1, CHGA, CHPT1, CHRM3, CHRNA1, CIART, CIB1, CIMIP6, CIP2A, CISD3, CITED1, CITED2, CKAP2, CLC, CLDN1, CLDN11, CLDN4, CLDN5, CLDN9, CLEC11A, CLEC2B, CLEC4A, CLGN, CLIC1, CLMP, CLSTN2, CMC2, CMIP, CMTM2, CMYA5, CNKSR3, CNNM1, CNTRL, COCH, COL16A1, COL1A1, COL1A2, COL21A1, COL28A1, COL2A1, COL4A1, COL6A2, COX17, CP, CPLX1, CPM, CPS1, CPVL, CRACDL, CREB3L2, CREB5, CRISP3, CRTAM, CRX, CRYAB, CRYM, CSPG5, CST2, CST3, CST6, CTC1, CTNNAL1, CTSC, CTSV, CTSW, CTSZ, CTXN1, CX3CL1, CXCL1, CXCL10, CXCL13, CXCL16, CXCL2, CXCL3, CXCL6, CXCR3, CXCR4, CYB5R1, CYBB, CYP4B1, CYP4X1, DAPP1, DBF4, DCAF4L2, DCC, DDC, DDIT3, DDIT4L, DEDD2, DEFB1, DEPDC1, DEPDC1B, DEPP1, DGAT1, DHCR24, DHRS2, DIRAS3, DLL1, DLX2, DLX5, DMKN, DMRT2, DNAH12, DNAH3, DNAH7, DNAI7, DNAJB4, DNAJC12, DNTT, DPP9, DRC1, DRC12, DRC3, DUSP1, DUSP4, DUSP5, DUSP6, DUSP8, DYNC1I1, DYNC2H1, E2F2, EBF1, ECRG4, ECT2L, EDN1, EEF1A2, EEF1D, EFHC2, EGLN3, EGR1, EHF, ELAVL2, ELF3, EMB, ENC1, ENHO, ENPP2, EOMES, EPCAM, EPPIN, ERN1, ESX1, ETS1, ETV4, ETV5, EVI2B, EXO5, F3, FABP3, FADS1, FAM110A, FAM111A, FAM133A, FAM227A, FAM241A, FAM43A, FAM90A1, FANK1, FBLN2, FBXO43, FBXO5, FCGR3B, FCN1, FDFT1, FERMT3, FFAR4, FGA, FGF14, FGFR1, FGG, FHL2, FIBCD1, FIGN, FILIP1, FILIP1L, FLNB, FLT1, FN1, FNIP2, FOLR1, FOLR2, FOS, FOXB1, FOXD1, FOXM1, FRMD6, FRMPD2, FSHB, FSTL1, FTL, FXYD1, FXYD4, FXYD5, G0S2, G2E3, G3BP2, G6PD, GADD45B, GADD45G, GAGE1, GAGE12H, GAL, GAPDH, GAS2, GAS2L3, GATA3, GBP2, GC, GFPT1, GGACT, GGH, GHRH, GHRL, GIMAP1, GIMAP7, GINS2, GJA1, GKAP1, GMDS, GMNN, GNE, GNG11, GNLY, GNRH2, GOT1, GP2, GPC3, GPR160, GPR171, GPR183, GPR65, GPR88, GPSM3, GPX2, GPX3, GREM1, GRINA, GRP, GSTA3, GSTO2, GUCY1A1, GULP1, GZMA, H1-0, H1-1, H1-2, H1-3, H2AC11, H2AC16, H2AC19, H2AC20, H2AC6, H2AZ1, H2BC3, H2BC5, H3C13, H3C2, H3C8, H4C3, H4C5, H4C8, HAPLN1, HBA2, HCST, HERPUD1, HES1, HEXB, HEY1, HIF3A, HILPDA, HMGB3, HMGCS1, HMMR, HMOX1, HMX2, HOATZ, HOPX, HOXA10, HOXD1, HOXD8, HS3ST1, HSBP1L1, HSP90B1, HSPA1A, HSPA5, HSPG2, HYDIN, HYLS1, ICAM1, ID1, ID2, ID4, IER2, IFI30, IFI6, IFIH1, IFIT1, IFIT3, IFITM3, IFNG, IGF2BP3, IGFBP2, IGFBP5, IGFBP7, IGFN1, IGSF1, IGSF6, IGSF9, IKZF1, IKZF3, IL22, IL24, IL2RB, IL2RG, IL6R, INHBA, INHBB, INO80E, INSIG1, IPCEF1, IQGAP2, IRX1, IRX2, ISG15, ISG20, ISL1, ITGA10, ITGA2, ITGA7, ITGAX, ITGB2, ITK, ITLN1, ITM2A, ITPR3, JADE1, JAKMIP2, JAML, JDP2, JUN, JUNB, JUND, KANK2, KCNF1, KCNK15, KCNK3, KCNK9, KCNMB4, KCTD12, KDR, KIF11, KIF15, KIF18B, KIF19, KIF20A, KIF23, KIFC1, KISS1R, KLB, KLF2, KLF4, KLF6, KLHDC8A, KLHL32, KLK1, KLK11, KLK12, KLK3, KLRB1, KLRC1, KLRD1, KLRF1, KNL1, KRT15, KRT17, KRT18, KRT19, KRT20, KRT23, KRT4, KRT5, KRT7, KRT8, KRT83, KRTDAP, KSR2, LAMA3, LAMP3, LAPTM4B, LAPTM5, LAX1, LCN2, LDB3, LDLRAD1, LEFTY1, LGALS1, LHX2, LIAT1, LIPA, LMO3, LMO4, LMOD3, LPGAT1, LPL, LRATD1, LRP4, LRRC26, LRRC27, LRRC4, LRRN3, LRTM3, LST1, LTBP1, LURAP1L, LYPD1, M1AP, MAD1L1, MAFB, MAFF, MAGEA6, MAGEB2, MAGEC2, MAL, MAP3K20, MAPK10, MASTL, MCM10, MCM4, MCM6, MCM7, MCM8, MEAF6, MELK, MEP1A, METTL1, MEX3A, MFAP4, MGME1, MGST1, MIDEAS, MIF, MIS18A, MLLT11, MME, MMP10, MMP24OS, MMP7, MND1, MNDA, MOCOS, MORN5, MOV10L1, MRGPRX3, MRLN, MROH8, MRPL1, MRPL41, MS4A7, MS4A8, MSMO1, MSMP, MSN, MSRA, MSX1, MT1E, MT1F, MT1G, MT1H, MT1M, MT1X, MT2A, MTAP, MTFR2, MTHFD2, MUC13, MUC15, MUC21, MUC3A, MUC4, MVB12B, MX1, MXD1, MXD3, MYADM, MYBL1, MYCBPAP, MYCL, MYO1D, MZT1, NAMPT, NAXE, NBL1, NBR1, NCAPD2, NCAPD3, NCAPG, NCF4, NDC80, NDE1, NDN, NDST4, NEFL, NEK5, NELL2, NEU1, NEUROD2, NFATC2IP, NFKBIA, NHERF2, NHLH1, NKAIN4, NLGN1, NNAT, NOTCH1, NOVA1, NOXO1, NPPA, NPPB, NPR3, NPTX1, NPTX2, NPW, NPY, NR0B1, NR0B2, NR1D1, NR2F1, NR2F6, NR4A1, NR4A3, NRARP, NRG1, NRM, NRN1, NTHL1, NTS, NUAK1, NUCB2, NUSAP1, NWD1, NXPH4, OASL, OAT, ODAD4, OIP5, OR51E1, OSM, OTUD7B, PAGE5, PAQR4, PARVB, PCARE, PCDH17, PCDH7, PCNA, PCP4, PCSK1, PCSK2, PDIA2, PDK4, PDLIM1, PDLIM4, PEG10, PENK, PFN1, PGM2L1, PGPEP1, PHGDH, PHOX2B, PIF1, PIP, PIR, PKMYT1, PLAAT4, PLAT, PLCE1, PLCG2, PLCXD2, PLIN5, PLOD2, PLS1, PLTP, PLXNA2, PNCK, PNMA2, POC1A, POGLUT3, POLR3K, POSTN, POU2F2, POU3F2, PPDPFL, PPIE, PPM1K, PPP1R14D, PPP1R3A, PPP1R9A, PPT1, PRAC2, PRDM1, PROM1, PROX1, PRR11, PRR29, PRSS1, PRSS12, PRSS21, PRSS3, PSAT1, PSMB9, PSMF1, PTGIR, PTGS1, PTH2, PTN, PTPN7, PTPRC, PTPRZ1, PYGL, PZP, QPCT, QPRT, QSOX1, RAB5IF, RAC2, RAD51AP1, RANBP2, RASD1, RASD2, RASGEF1B, RASGRP3, RASL10B, RASSF9, RBFOX1, RBFOX3, RBM47, RBP1, RBP7, RDH10, RELB, RGS16, RGS2, RGS4, RHOB, RHOH, RHOV, RIGI, RIMKLA, RIPK2, RIPPLY3, RLF, RNASE1, RNF186, RRAD, RRAGC, RRM1, RSPH9, RTKN2, RUBCN, RUMY3, RUMY4, RUSC1, S100A1, S100A10, S100A11, S100A12, S100A13, S100A16, S100A2, S100A4, S100A6, SAC3D1, SACK1D, SACK1F, SAMD11, SAMD3, SAMD9L, SAMHD1, SAPCD2, SAXO2, SAXO6, SBSPON, SCD, SCG2, SCGB1D1, SCGB3A1, SCGN, SCN9A, SDK2, SDR16C5, SEC11C, SEC24D, SEL1L3, SELENBP1, SELENOP, SELL, SEMA5A, SERPINA1, SERPINA6, SERPINE2, SERPINF1, SESN2, SESN3, SETDB2, SF3A3, SFRP4, SFTPA1, SFTPB, SGIP1, SGO1, SH3BGRL, SH3BP4, SH3TC1, SH3YL1, SHISA2, SHISA8, SHMT2, SHOX2, SIGIRR, SIM1, SIX3, SKA2, SKA3, SLA, SLC14A1, SLC16A3, SLC16A9, SLC18A2, SLC1A5, SLC22A23, SLC25A6, SLC26A9, SLC30A8, SLC34A2, SLC38A11, SLC3A2, SLC4A8, SLC6A6, SLITRK6, SLN, SLPI, SMC4, SMIM3, SNAI1, SNTN, SOCS1, SOD2, SOD3, SORCS3, SOX2, SOX4, SPA17, SPAG11A, SPATA17, SPATA4, SPC24, SPC25, SPEF1, SPINK1, SPON2, SPRR2A, SPRR2F, SPRY2, SPTB, SPTBN1, SPTSSB, SQLE, SRGN, SRM, SSC4D, SST, SSTR2, ST3GAL1, ST6GAL2, STAT1, STC1, STC2, STIL, STK33, STMN2, STMN4, STXBP6, SUCNR1, SYCE1L, SYNE1, SYT16, TAC3, TACSTD2, TAF4B, TAGLN, TAGLN2, TAL2, TANGO6, TAP1, TBC1D10C, TCEAL2, TCEAL7, TDRKH, TEKT1, TENT5A, TES, TESMIN, TEX15, TEX26, TFAP2B, TFF1, TFF3, TFPI2, TGFB1, TGFBI, TGIF1, TGM3, THSD7A, THSD7B, TIGIT, TKT, TLE4, TM4SF1, TM4SF5, TM7SF2, TMED3, TMEFF2, TMEM107, TMEM158, TMEM176A, TMEM176B, TMEM190, TMEM232, TMEM238, TMEM59L, TMPRSS4, TMPRSS6, TMT1A, TNF, TNFRSF11B, TNFRSF12A, TNFRSF18, TNFSF15, TNNC2, TNNI3, TNNT1, TNNT2, TOP2A, TPD52, TPH1, TPST2, TREM1, TRIM16, TRIM22, TRIM29, TRIM55, TRIP13, TRIT1, TRMT9B, TROAP, TRPS1, TSPAN13, TSPAN19, TSPY10, TTK, TTLL10, TTN, TUBA1A, TUBA1C, TUBB, TUBB2A, TUBB2B, TUBB4B, TUBG1, TXNIP, TYMS, UBALD2, UBE2C, UBE2L6, UBE2S, UPK1B, UTRN, VCAN, VCX, VEGFA, VIM, VMO1, VRK1, VTN, VWA3B, VWA5A, VWA5B2, VWF, WARS1, WDR24, WDR62, WFDC2, WFDC6, WNK2, WNT16, XKR4, XRCC2, YAP1, YBX1, YBX2, YRDC, ZACN, ZBBX, ZBED3, ZBTB10, ZBTB16, ZC3H12C, ZC3HAV1, ZCCHC2, ZFAND2A, ZFP36, ZFP36L2, ZNF331, ZNF367, ZSCAN5A

Column: 41467_2025_60141_MOESM12_ESM.xlsx-S2h-Unnamed_1; 41467_2025_60141_MOESM12_ESM.xlsx-S2i-Unnamed_1
Genes (8): ARX, FOXA2, FOXD4, FOXL1, FOXS1, MEOX1, PRRX2, RAX2

Column: 41467_2025_60141_MOESM12_ESM.xlsx-5f-Unnamed_1
Genes (100): ACTA2, ADM, AHCY, ARHGAP32, ASCL1, ASF1B, ASPH, B3GNT5, BRIP1, BTG2, CACNA1A, CAMK2N1, CAPN12, CCN2, CD24, CDKN2C, CENPW, CEP295, CEP41, CFAP73, CHAF1A, CHD7, CMIP, CNKSR3, DEPDC1, DUSP1, DUSP5, DYNC2H1, E2F1, ELF3, ENC1, FAM110A, FANK1, FLACC1, FOXA2, FOXM1, GADD45G, GAPDH, GAS2L3, GMDS, GRINA, GZMK, H4C3, HCLS1, ID2, ID4, IER2, IGFBP5, IL6ST, INO80E, INSIG1, IRX2, JAKMIP2, JUN, JUND, KCNF1, KCNK3, KIF4A, KIFC1, KLF6, KLK3, KSR2, LCN15, MEAF6, MRPL1, MYBL2, MYC, NAPSA, NDE1, NEB, NFATC2IP, NR0B2, NR2F6, NRN1, PCSK2, PIR, PLK1, PLS1, PMAIP1, PRDX1, PROX1, PSRC1, RASD1, RGS16, RLF, RUMY3, S100A16, SACK1F, SEC11C, SH3BP4, SOX2, SOX4, TAC1, TMC5, TMEM176B, TPD52, TPST2, TPX2, TUBB2A, TUBB2B
